Paper: PMC5095682
Source: Rummagene, which extracts columns of genes from supplementary tables. Genes are given as human symbols even where the study used another organism, and not in the table's order.

Column: mtna201677x1.docx-0-Gene_name
Caption: Click here for additional data file
Genes (5): ADGRE2, COL21A1, GAPDH, TANC2, TNIP3
